Gene lists read by software from the paper's tables and supplementary files (Rummagene). Names were converted to human gene symbols, whatever the organism studied; row order is not kept.

Genes (10): AKT1, CD34, EPHA2, GAPDH, L1CAM, MMP2, MMP9, PECAM1, PROM1, VEGFA
Column: MOL2-17-664-s006.docx-1-Antibodies
Caption: with Transintro EL Transfection Reagent (TransGen Biotech). All primer sequences are listed in Table **S1**  Table S1. List of primer sequences for qRT‐PCR of miRNAs and genes. Table S2. The sources of the primary antibodies. Table S3. Correlation between L1 expression and clinicopathologic characteristics of glioma specimens. Table S4. GO enrichment analysis of differentially expressed genes (shL1 vs. VC control)  Click here for additional data file

Paper: PMC10061292
